Paper: PMC4463597
Source: Rummagene, which extracts columns of genes from supplementary tables. Genes are given as human symbols even where the study used another organism, and not in the table's order.

Column: ijms-16-09431.nxml--Gene
Caption: to different clinical presentations, and whether restoring dNTP levels or balance results in cure (**Table 1**)  Nucleotide metabolism genes and associated genetic defectsHPRT1DGUOKTK2Progressive external ophthalmoplegia (PEO)TYMP (ECGF1)RRM2BPEOMNGIEATM
Genes (6): ATM, TK2, HPRT1, RRM2B, TYMP, DGUOK
